Paper: PMC13813502
Gene lists read by software from the paper's tables and supplementary files (Rummagene). Names were converted to human gene symbols, whatever the organism studied; row order is not kept.

Column: mmc1.docx-1-Antibodies
Genes (25): ADCY5 ATP5F1A COX4I1 CREB1 ISL1 MRPL38 MRPL40 MRPL44 MRPS27 MRPS35 MSX1 MT-ATP6 MT-ATP8 MT-CO2 MT-CYB MT-ND5 NDUFB8 PDE4A PDE4D PECAM1 SDHA SOX10 SOX9 TNNT2 UQCRC2
